Paper: PMC11421219 (part 2 of 3)
Source: Rummagene, which extracts columns of genes from supplementary tables. Genes are given as human symbols even where the study used another organism, and not in the table's order.

Column: crc-24-0145_supplementary_table_9_suppst9.xlsx-Supplementary_Table_9-Unnamed_3
Genes (2132): LOXL3 CHMP1A HSP90B1 SAT1 NPLOC4 MRPL4 TANC1 CTNNBIP1 SOAT1 ATF6 SMAD5 ZSWIM8 CDK8 ZBTB1 TCF19 RPS2 MYB CD40 SRRM1 LARP4 DGKZ PCM1 ANKRD27 CENPT ZNF839 FNBP1 AP4B1 GAK ARHGEF4 AK2 HIRA LARGE1 TNFRSF10B CREBBP NAGLU MICAL1 BCAT2 HDGF FNTA HLA-DMA TMEM79 TPCN2 CDK11A TROAP HLA-B LIPH VAV1 UBC CREB3L4 COPS7B MCRIP2 VKORC1 TNFRSF13B ZNF721 BCS1L METTL25B GPR108 ZFAT RAD23A PARVG PTPN6 RETREG2 AJM1 C12orf76 PGAP2 TRNT1 CHORDC1 FAM114A2 SNRPB PEX26 ATL2 SCNM1 ATXN1 GANC CSNK1E RAPGEF1 CCDC28B SERBP1 ARHGAP17 MAPKAPK5 SLC39A9 MIF YLPM1 ASPSCR1 CDCA2 SEC14L1 DDB2 PTP4A3 XIAP TRAM1 FAM219B PPWD1 CHMP2A NUDT4 RNF7 CHTF8 CEP295 QTRT1 TIMM23B ANKRD13A ACACA LUC7L ABCA7 KCNIP2 KIF21A NSMCE4A UROS CCDC78 MR1 SLMAP XPO5 WNT5B TKFC MINDY3 CWC25 DPY19L4 CENPO RPP38 TSNARE1 COPS7A BORA TMEM200A UQCC1 CCNDBP1 NSMF DENND2D DENND3 PAPOLA ATAD2B STT3B SAT2 FBXO41 CCDC90B LZTR1 BAG6 CCNL1 NDUFAF5 RRAGB ARPC3 TRMU NTAQ1 FBXO34 UBXN11 PAM16 SLC12A6 MGAT3 ANKRD11 CNBP MBLAC1 PLEKHG2 RBM47 HSPD1 GATAD2A DMXL2 NRDC RFX5 RIDA EOLA2 ANAPC2 TCIRG1 DPH5 POMGNT1 TNFRSF19 MTHFD2 PABPC1 PEAK1 OPA1 ZNF544 GABPA SNX8 WDR91 UPRT MBOAT7 MAP4K5 MFF SLC9A7 MACF1 MBNL2 SLC25A17 IRF4 PELI1 SLC9B2 ELOVL1 BATF3 DMAC2 ZMIZ2 BSCL2 WDR11 CD79B CHD2 GMPR2 PANX1 IL21R ATP13A3 ECT2 DCAF16 CD86 SLC20A1 ARNT NEK6 PSMB3 FGD2 CUL7 CALM2 ABI1 BRD9 MROH1 TMEM41A EMG1 CDIPT SLC25A39 ANKFY1 APEX2 UBE2K CHD8 KLHL29 TASOR2 SKA1 ICAM3 PHTF2 FOXN3 ARID1B NDE1 RMP64 HDAC3 PLEKHB2 HSPA8 MAP7 ARHGAP26 IL4R PTPN22 LRRFIP2 ILF3 ANKS6 CASD1 MKNK1 PDHX RPL34 SP110 PYCR1 POC1B PLPP5 RPS13 TRIO HEMK1 CD163L1 STXBP2 ZC3H12D FMR1 SMIM7 DUS4L OGT PRDM4 CDC16 SDCCAG8 TNKS FIP1L1 TOP3B GTF2I INO80E SH2D2A ZBTB11 SFSWAP BABAM2 IKZF2 SELENOO MXD3 NUCLEOLIN IKZF1 MYCBP2 CCDC22 CENPE EPDR1 DDX56 ERN1 DDX3X SPATS2L TBCK STAG2 MATCAP1 LIMD2 RACK1 PARN CLDN14 CLMN DOCK10 DNPEP DNAJC19 FRYL KTN1 PML RUBCN PIBF1 EXOSC8 NUP58 EME1 RPS15 COQ3 LPCAT1 GCC2 NDUFB4 RABEPK KLHL2 SKIC2 SLC38A1 SYNE2 FANCI GUK1 CBS DELE1 VARS2 PAXBP1 SCLT1 HFE ATG16L1 TCERG1 PLEKHM1 GBGT1 BLTP1 APEX1 TFAM POM121 BCAS1 FHIP2B SF3A2 IL2RB NPM3 DYNC2I1 AMBRA1 GALNT11 ZDHHC16 DOCK5 ZNF589 NUP50 FANCD2 CENATAC HINT2 MAPK9 TTC31 NPRL2 ANKRD6 VPS13A CCDC150 GUCD1 DGKA NCOA3 GINS1 TMEM258 P4HB CDKL1 MGLL N4BP2L1 IL7 RHPN1 RPL27A TPM4 EBPL WASHC4 TSLIG1 ZNF445 IRF9 ADAM22 SLC9A8 BUD23 PCYT2 CDK5 RPIA FUOM MTRF1 TMEM161B PPCS PPP6R3 BRAT1 THUMPD3 NUDT22 PDCD10 CLK4 PDP1 CPT1B ZNF37A GIPR ETAA1 MPND FAM81A NXF1 ATP5MF SORL1 RECQL5 SPCS1 CAMK2G AIMP2 COA4 FBXL15 PLA2G4C TPR AURKA CRAT KLC1 MCOLN1 AKAP8L NVL CEP97 TAF1D LCORL CNOT1 FASN FKTN LUC7L2 C1orf174 NABP1 PRKAB2 ACAP1 SCOC ACSL4 SETD6 STRN3 SIK3 RAI1 TBXT IRAG2 DENND10 VDAC1 SRSF1 NGLY1 ZNF462 TMEM181 TRAIP C18orf32 RNF44 ZNF227 TFEB EVL POLK EIF2S3 ZMYM2 SURF4 TEDC2 FAM193A RELL2 RHOC NOL9 PIDD1 CNIH3 CLASP2 FCER2 CAST DGLUCY UBA7 MICOS13 ZDHHC8 GPAA1 C1orf159 ARAP1 CRACR2B ACOT2 ITGB3BP WDR37 ZNF275 APPL2 NLRP1 DCUN1D2 MELK CHKA KNL1 ANKRD13B HCK CAPN7 ZDHHC6 AARS1 HNRNPH3 SNX13 PEF1 EPS15L1 SMAP1 TRAF3 DHRS13 OXA1L UBXN2A PSMD11 GCDH MAP3K10 COMMD4 EML2 CDC27 ZC3H18 NCAPD3 RPS9 IQCB1 MGME1 DMAP1 MED6 NAP1L4 TMTC4 C12orf75 PUS3 SLC35F5 ATG16L2 EHMT1 RBM12B CD79A NT5C2 WARS1 LMNB2 PQBP1 TXNDC17 NPIPA1 TLR10 B4GALT7 DOCK11 PRKRIP1 SMDT1 EIF4G1 NSD1 R3HDM2 PNPO MMUT ENY2 CMC1 TRMT13 LILRB1 POLR2J3 APOL3 MTMR3 KIAA1549 BRD8 RNMT RAD51AP1 DOK3 PIGT ANKRD37 SLC25A16 STIM1 WDR45B ATG13 ZNF768 ELMOD3 RNPS1 GSTP1 ZBTB21 NOL4L HNRNPA1 CELF1 NFKBID PLSCR3 SNX15 ZNF561 CEP83 ZC3H13 EEF1AKMT2 NIPBL HERC1 PRRC2C CERS5 ADCY7 ASXL1 CIC PPP1R3E RPL10A ELF2 TLN1 POLB ZNF655 NFAT5 ODF2L SP140L DDX19B ORMDL1 PPP4R3B BCAT1 RPL30 RALY PYROXD2 ZBED11 STUB1 SYNRG PPIA IRAK3 ZNF33A SYNE3 KIFC1 ZNF791 TET2 PRSS2 ALPK2 SPIN3 RPF2 TRIP12 ZNF777 CD44 ITPR1 ARFGAP2 NAB1 ZNF195 ANAPC11 VPS9D1 CCNL2 SIDT1 SMTN UGGT1 OAZ1 EDF1 UBE2J2 TSC22D4 TTI1 DAP3 DGCR2 CHID1 CELF2 UBE3A SEC16A ABCD4 DNA2 NBPF9 SEMA4F WIZ LAT2 HDAC10 TARS2 LAMP2 TTC32 COMTD1 CPNE7 SPG7 INPPL1 TTLL3 ATAD5 ERCC3 NF1 ITFG1 NUDCD2 STK38 EMSY FCF1 TRAK2 ZC3H7A NPAT TM6SF1 PSPH NOL8 CD70 UBTF AKR1A1 CR2 BMP2K HTRA2 FAM120AOS PUM1 FOXRED2 COL9A2 PLAUR AMFR RNF2 PRR3 PAOX PPM1M ATP5F1B TAF11 EPN3 SFI1 TATDN3 DNM1L SLC7A11 RIPK2 MAP3K9 ENKD1 EEF2 GLCCI1 RNH1 GLT8D1 KCNQ5 TTC7A MSH5 PKM VMP1 PCGF3 NECAB3 TMEM14B FAM133B KIF16B DOCK8 AURKAIP1 CS COMMD3 DHX29 MPHOSPH9 SLC5A6 METTL1 NFKB2 ELP2 ALKBH6 ELOC ST3GAL3 TRRAP ZDHHC20 TRAF4 C2orf42 LYRM1 RNF19A DMKN BBS2 SLC25A26 SUGP2 YIPF3 SLC25A23 DOLPP1 NAGK SHMT2 UNC119 TTC13 CIRBP SSR4 RPE GBA2 RAD51D DNAJC5 UBP1 YBX3 ASNS HLA-C ZNF519 TRAK1 RRBP1 ACYP1 CARD8 CCDC18 PLOD3 FASTKD3 TMEM214 IL15RA TRIM38 GNG2 FAM135A BLNK ZDHHC12 ATP5F1C LETMD1 REX1BD PIKFYVE ARHGAP21 NUDT2 HMBOX1 C19orf25 IFFO1 PCED1A SMG1 EZH2 METTL17 ZNF706 CNPY3 DMAC2L KLHL5 ATAD3B HDHD5 DYNC2LI1 POLE UBE2D3 BPTF PDPK1 HNRNPM ANKZF1 ENTPD6 TCF7 TP53I13 MTX3 KPNA6 WNT10A ADISSP PTGR2 TRIM33 FGFR1OP2 GCN1 MCM3AP PRKCD YWHAZ ILK TTC14 MYNN STT3A NAA60 RBM4 AFDN SSBP2 ZNF783 PEX2 EIF3K CRBN RPS6KB1 OFD1 TARBP1 ACSF2 RAD52 LTB4R2 HSH2D METTL26 RAF1 N4BP2L2 CAPN15 FYN ZNF117 CIAO3 MYL6B HLA-A CERS4 ZNG1A TBC1D7 ARL2 COA1 PPIL3 KMT2B MATR3 ARHGAP11B APH1B MCM7 MSANTD4 PCBP3 METTL23 SOCS4 AURKB SREK1IP1 PMS1 SGSM2 PRPF38A LGALS9 SIPA1L1 NCBP2 TOR3A RHOQ NIT1 RBMX SLC7A7 CARF DIDO1 ATP5MK ATP2C1 RPL22L1 VPS13C HMG20B DPH1 PREPL DLST VPS29 CRTC3 KIF20A MRRF NT5DC2 BRCA1 USP15 FANCA RGS19 TJAP1 RWDD4 C1D DERA ETFRF1 AVL9 TACC1 INTS14 TNPO3 PLCG1 C1orf35 HNRNPC BMF RANBP3 CD19 ZNF789 PTK2 MBD2 JAM3 WDR90 ZNF326 FAM53C PTAR1 TSPAN33 SRSF5 AK4 UTP23 CHST7 RHOH ZYG11A CCDC14 BORCS8-MEF2B POLR2E HLA-F NRN1 ST6GAL1 XPO4 RHBDF2 SEC31A RNF216 RNF123 SNRPA1 NFIC HNRNPA2B1 TBC1D25 TNRC18 PFDN5 MKNK2 PTCH1 DPP7 USP49 HMSD ABHD3 SP140 KLHL17 SLC16A9 PRELID3A GEMIN8 OSBPL8 ALG11 STRN ARHGDIA OSBPL9 RAD1 PPIL2 TMUB2 SUGT1 AASS COA5 COL4A4 CD53 GRIPAP1 EFCAB7 CCDC88B NCOA5 LLGL2 PORCN ICE2 SLC4A2 DPH7 TOMM22 CTSC PPM1K GGA3 GPBP1 TAMM41 ZBTB32 TMEM260 NFATC2 ZFYVE16 DCAF1 WRNIP1 ZNF316 EWSR1 SIRT7 ERVK3-1 TFDP1 RPL7L1 TMEM129 GRAMD4 L3MBTL4 FYRD1 HIVEP3 TSTD1 VPS41 TRAF2 BCL2L2-PABPN1 ITGB7 C20orf204 SLC25A36 LRRCC1 SECISBP2 PMAIP1 BOD1 SETD5 NTMT1 D2HGDH STAP2 ARRDC1 FDPS MAP3K8 FLOT1 ZMYM4 GFM2 NOP2 DGKH ACLY ZNF138 PNISR THADA CPNE5 EEF1B2 PIGQ SNURF HLA-DQB1 CBFA2T3 SBF1 MAD1L1 RBM39 PUS1 CD300A SON CXXC1 PMS2 TRAF5 ATXN7 WARS2 WDR73 IRF3 LRRC24 FNBP4 TTC27 SLC12A8 ZNF516 BCL2 SNX5 TNFRSF8 DDX39B TCEA2 SAXO6 PIK3CD HINT1 PCBP4 ENTPD1 MADD SLC25A15 ORAI2 RREB1 PPDPF MELTF COG8 ANP32B MAPDA MYO5A TGFBR1 FBXO43 CDCA3 GZF1 PPP1R16A ABCB6 FPGS RCC1 B4GALT3 RIPOR1 WIPF1 KANSL3 PROSER3 POU2AF1 TBC1D22B WDR59 TMEM39B LYST MS4A1 MCOLN2 ACAP3 ZFYVE27 SCYL3 TRIM25 IFI27L1 ALG3 TMX2 NEIL2 MITD1 WBP1 L3HYPDH PDCD6 RB1CC1 KRTCAP2 NUDC IMMT ANKLE2 STAT3 NAA16 HPS5 DEDD DESI2 SLC2A6 TPCN1 RHOT2 HIPK3 PPOX DNASE1L1 TBC1D10C ARHGEF1 SUN1 ABHD6 PRKD3 BRPF1 FLNA NNT DLG1 RPAIN WDSUB1 SLC38A9 TONSL CARD19 ANAPC16 CRELD1 HMGN5 MKI67 DDX42 PAXX EHBP1L1 PRAF2 MBD1 CIAO1 SPCS2 NADK TRPM7 BCLAF1 TERF1 RPL28 SPIN1 LIG4 MAN2B1 PPP2R5A MORF4L2 MAP4 MIGA2 EIF4A3 MTFMT CAD RNF181 JTB ENTR1 METTL6 MARK2 ZFAND3 NECAP1 MACO1 RPL13A CARS2 OGFOD2 PLEC SUSD3 CSDE1 DERL3 RBBP4 DDX41 BECN1 HNRNPD CD74 LRRFIP1 UBE2C DSN1 LYPLAL1 MLLT10 JMJD7 FBXO21 TXN2 APOL1 SYTL3 ATPAF1 KATNA1 NT5C3A C21orf58 KLHDC4 TAPBP STRN4 PLXNC1 KHDC4 ATXN2L ESCO1 SLC25A3 BET1L TBC1D23 P2RY10 GABPB1 CD47 SHLD1 PCID2 TXNRD1 PUM2 TSR3 DST GLMP CYFIP2 KIAA1191 CCT4 ZNF189 UBAC2 GOLGA2 TMEM14C NICN1 NOP58 HUWE1 PGS1 TLE5 PON2 U2AF1L4 LPXN CEBPZOS CYTH2 DRC4 MAP4K1 PIK3R2 PTK2B CARHSP1 PLEKHA2 ICMT FNIP1 COL4A3 ESRRA GNPTG NOP56 SUN2 TMEM267 PRKCSH ZNF638 VEZT RAB6A CD27 SYNJ2 NUBP2 CHAF1A CDK2 ING3 ELP5 DDX51 PRP4K AHI1 MPV17 MAPK8IP3 RPS5 GOSR2 GLE1 ULK3 PABIR2 RMDN1 TUT7 DIPK1B MYO1G UXT PTBP1 SOD2 AHRR SLAMF7 TBC1D14 CENPK PPFIA1 RIF1 ATOX1 RPS19 RAB28 ZFYVE19 RXRA HSP90AB1 ARMC8 DMWD INPP5B ANO8 ZNF107 RNASET2 USB1 DBF4B CDC42 RBM18 CREB1 TRAF3IP3 SDR39U1 IFITM1 EFNA5 SSH1 TMEM97 PDPR ZNF207 CUL2 MCRIP1 CUTA TRA2A E2F4 MCTP1 ERGIC3 AP1G2 PSD4 ITPA SUPT20H TOR1AIP2 COQ4 ENOSF1 MAN2C1 ZNF292 SMARCD1 SORBS2 RGS3 ETV4 RFC5 PTCD3 KREMEN2 ERP29 AKAP11 KNOP1 STK25 SMIM19 MTF2 DGKD CAMKK2 FRMD8 SH2B1 LSM7 UBA1 HMGA1 RPS6 NEK4 ATG9A NBN HNRNPH1 TKT DEF8 STAMBP PFKP PCNX3 MBTD1 DENND6B EMID1 RPL6 RPL8 CEP95 PHF20 FAM53B SLC33A2 PCSK7 ENOPH1 ZNF548 GALK2 CREM RBM6 FAM193B POLE2 PSMD1 SRSF10 ZNF510 ZNF707 CD37 TINF2 GIT2 AGAP6 NDUFV1 TBC1D4 HNRNPF AMDHD2 DHRS11 CAPN10 GPR137 NCOR1 AGPAT3 TOMM40 CSNK1G3 NSRP1 IDI1 LY96 CIMAP1B PSMD4 APBA3 RGL2 CHURC1 DUSP22 CBY1 CYP20A1 AMT CDC42SE1 NUP210 ABCA5 EED IPO5 LRRK1 LZIC PIK3CB ENOX2 FZD6 MAP3K7 PKMYT1 DIP2A ALG13 ODR4 SS18 CSPP1 CCNI DBF4 ZFYVE26 C4orf36 MACROD1 KIF23 MACROH2A1 EXD3 LTA ELF1 FAM169A TPRA1 LAMP1 SCARB1 PIF1 ENGASE SLC3A2 RPL35A IPO9 ESYT2 ZNF148 GMPPA POLQ HIVEP1 ARMC9 CALU SGCE CTBS AFMID SF1 ZC3H4 TMEM138 RAB10 PRDX5 RBM14-RBM4 RAB4A RYK STAT6 PRKAG1 THOP1 EIF4G3 LIN7C CLINT1 EPHB1 NDOR1 PPP1R21 IQGAP3 AP1S3 AGTPBP1 SENP3 CRYL1 PARP3 RTF2 RBM15 RPS24 STRIP1 DDIT3 IKBIP AUP1 CLDND1 GORASP1 TMC6 DNAJC4 SLC35H1 SET CSNK1D STK36 SDHAF2 SETDB1 DALRD3 ITGB1BP1 SERP1 KAT5 AGAP4 TM2D1 EIF3H ST3GAL2 CHURC1-FNTB PRKAR1B ZBTB35 ACTR3B DPM1 SLC17A9 ZNF410 ANKHD1 PNKP ZNF782 BCL2L12 ODF2 APH1A PPP4C FANCE PSME3IP1 PUF60 PEX5 PIAS3 FAM111A TNFSF10 RBM41 SKA2 AP2M1 BIVM IFT20 ERF VPS13B SEPSECS CCDC74A RBBP8 ATP8A1 SELENOH TBP BTN3A2 LRP8 SNRPE AP1S2 HECW2 LRRC42 ATAT1 SMC5 RTEL1 HPS4 CNOT4 ZSWIM4 FLVCR1 ZNF142 CC2D1A STAT4 PSMA1 PABPC1L NAAA SLC39A4 EXOC7 ACOT9 BTNL9 RUSC1 ZNF236 NME4 XRCC3 UQCRC1 MAPK14 DPP8 TMEM255B FAM161A ALKBH2 ESPL1 KAT2A MDC1 SGSH ABHD18 SNRPN OGDH WASHC5 NDUFA3 NBPF15 CHD9 BANP VHL SRPK2 USP16 RNF38 MAN2A2 PRKAA1 FBRSL1 IKBKE SPAG9 VSIG10 IGFLR1 RRN3 GRK2 DUSP12 UBA3 CARMIL2 MYO19 TNFRSF14 SMC2 DDHD2 YDJC UIMC1 PLA2G4A ARFIP2 PDIK1L KNTC1 GDA RAD9A SH3GL1 PPP4R1 MFSD8 MEI1 RNF157 WRAP73 ITSN2 PHF20L1 CD22 IKBKB TBC1D24 VIPAS39 CGGBP1 BRIP1 DNHD1 LYPD6B NELFCD PHC1 ISOC2 CDK4 RGS20 DCAF10 CKAP2 HGS BCAP29 KCNMB2 NDUFAF7 CPSF7 ARID1A DGUOK RPL41 LZTFL1 CCDC125 EEF1D ZNF664 JADE3 ANKRD10 THYN1 CNOT2 KATNBL1 ADRM1 ANAPC5 HMGN3 NBPF26 AP3M2 URGCP METTL8 RPL12 SUMF2 PRMT1 F12 ANKRD26 EXOSC10 BBIP1 TSPAN12 PPP2R2D MAPK12 PRXL2B GLYR1 KBTBD3 TBL1XR1 DDX11 ATOSA UQCC5 ARL4A TASOR WDR45 FIBP GOLGA3 ING4 TEX22 EFCAB13 NDRG3 PHC3 MSL3 PHF19 ATE1 ATM MTO1 TIA1 DDHD1 SLC25A28 NFATC2IP PPP2R5C TMX3 CEP170 RC3H1 PLEKHM2 TMEM147 HELLS ACAA1 XBP1 MIS18BP1 CLASP1 CKS1B TMEM165 NR6A1 STYXL1 ZNG1B SIGLEC10 NCOA1 DMD FARSB ALDOA IL32 GCSAM PACSIN2 SLC35B2 MAGED2 BLK CDCA7 DPAGT1 CCDC88A AGO3 TPI1 CELSR3 TMEM218 MOGS PPARD BBS9 GPR132 ST7 TMEM185A KRIT1 ZNF143 UNK SPAG1 MAT2A SUGP1 PARP11 CNTRL ARMC6 VRK3 YTHDC1 DGKE CHTF18 GEN1 MPPE1 UNKL RPL21 ZNF213 TYK2 CDC25C SLC35F6 HEXD AFTPH RINL FOXRED1 PLEKHA7 ABTB1 PCMT1 BLVRB ZNF814 AP1AR PUS7 SYMPK OGA HCFC1R1 TXNL4A PRKX FERMT3 PITPNB RPL29 TEDC1 MRM1 TTL SIRT5 ACIN1 PEX1 ETFA SLC75A1 RHOT1 RIC8A CCDC107 LMO7 EXO1 EXOC1 PIK3AP1 STOML2 NAA40 DNAJC25 SMARCA4 SLC12A9 KIF14 ZDHHC13 BUB1B TMEM175 NONO SLC43A3 UBR5 PRKDC APBB3 PIEZO1 CPNE1 PRCC TM7SF2 CNOT8 SLC39A1 TBC1D5 MGA RAP1A UQCRC2 MARK3 SFPQ TTC17 UAP1L1 CBR4 ADNP AAAS VSIR TYW5 FAHD2B COG3 RNPC3 PARPBP PIGP TMEM179B MEF2D TRAF1 LINS1 ADAP1 CDKN3 OXCT1 BMAL2 ZC3H11A IZUMO4 RPL3 NT5C OGFOD3 RPP14 HMGXB3 CLCN6 SMCO4 GLS CMC2 DPP9 CHPF2 SMG7 ALAS1 GGCT MAMDC4 ACP1 FCHSD1 UNC50 PARM1 TRAPPC6A ILKAP PRKAR1A FCGR2B RPL10 NMT2 WDR83 MTUS1 LARP1 GPR107 SH2D3A CIITA EIF5A PARP4 RAB11FIP1 NEMF BOLA1 RBM10 DCAF8 CYBC1 CLK1 USP21 SETD4 VAPB INPP5E RHEBL1 MFN1 RALGAPB ZNF266 WRN DHX34 CEP135 TAF15 FBRS ZNF397 PLSCR1 SELENOI ALOX5AP UBR4 NFYA PIGG ARHGAP6 IKZF5 HYOU1 RPS7 LRIF1 NABP2 DCAF15 RBM33 NEDD4 HPS1 BUB3 DAZAP1 MEOX1 TAF2 EDEM2 RPSA PSEN1 PPIH SSRP1 RAD17 TOMM40L RASSF1 WNK1 HTR2B REPIN1 RCC2 TRMT10B TENT4A CHD3 GPC5 MFSD12 RASGRP2 CAMK2D GUSB UPF3A PEX14 SAP130 FLCN STPG4 DNM2 ABHD14A-ACY1 FXYD5 SNX14 SLC50A1 TMED4 MIA2 SAP30BP RPL5 CFLAR LCLAT1 RBCK1 RBIS COL19A1 DCUN1D4 THOC1 TAPBPL PACC1 SEMA4A UBL7 PLD3 UCKL1 MTRF1L RPS27 ABITRAM AP5Z1 MRPS6 RPL23A TCF20 INF2 H2AZ2 SRSF7 TMC8 GIGYF2 BRD1 SLC23A1 ACD GYPC DMTF1 SLC6A6 ANKMY1 PACRGL RPS6KB2 ACADM ARL6IP4 DCTN3 COX7B MEF2C USP36 CTSH KCNAB2 C14orf93 GSTZ1 ANKLE1 RPS11 IFT80 BTAF1 SUPT7L CASP10 IDH3G NKTR STARD4 ADORA2A CLEC17A TTC3 NEIL3 NDUFS7 TMEM107 GLRX3 STEAP3 TMBIM6 PHTF1 MRPL52 ZMYND8 LY9 RABGGTB BAZ1A RPRD1A VPS26A HLTF TCTN1 RBM5 EXOSC9 CBX7 SUB1 PSME2 RBM23 SASS6 TMEM120A PKD1 ZDHHC11 INO80D USP8 DGCR8 BTN3A3 GATD1 SRSF2 HTT SEMA4D CEPT1 EIF4G2 NIPSNAP3B IL12RB1 CNN2 CD46 PRPF39 RNF31 IL10RA MMP24OS RFNG FRMD4A NCF2 FAU CAPRIN2 HSPBP1 MAPK8 COX20 MS4A7 COMT PTP4A2 JMJD1C NSUN6 NPEPPS RAB8A PDS5B DNASE1L3 TOP2B EHBP1 SMPD1 SLC35B3 GOLGA8A CDK5RAP3 TUT4 LGALS1 ENSA HAGHL VAMP1 SLCO4A1 MRPS25 TAF1C SPRING1 SLC25A40 DMPK LMF2 ARGLU1 TBCCD1 DZIP3 ACOX3 OMA1 LUC7L3 KHNYN HECTD1 TRIM37 BBC3 PRMT2 RER1 SLC29A1 EEF1A1 LARP1B DHX35 PRMT7 QTRT2 IRF1 RBM25 PPP1R12A GCLC MMS19 CFL2 RPL27 USP33 SH3GLB2 NRBP2 RTTN GGA1 CYREN SHARPIN DDX17 PHKA2 WDR54 DHX33 WAC GTPBP10 SPIB COASY PHF1 HELZ PSMA7 THOC2 CCDC163 QSOX2 RPL17 ATG2B CUX1 IRAK1 TNKS2 SCMH1 RNPEPL1 HDLBP ASNSD1 POLM SGO1 PILRB POMT1 RPS25 AUTS2 EDEM1 RPP40 SRSF11 SYVN1 ZDHHC21 SP100 STIM2 POLD2 ASL TNFAIP8 RPUSD1 MYSM1 NOXA1 MRPL9 LENG8 CAP1 TUBGCP6 MRPL55 EIF4A2 TCTN3 CLN3 NOP53 RWDD3 UBE4A PHKB TSEN15 HMGN1 ZKSCAN1 CLCN3 FCMR MZB1 RBM38 NEK3 PTPN9 INCENP SLC25A29 DRAM2 EIF4H G3BP1 ERBIN UQCRH SLC7A6 ACBD4 ADARB2 AMN1 DUS1L ZMIZ1 PASK BTN3A1 RPL17-C18orf32 SNX22 PSAP

Column: crc-24-0145_supplementary_table_10_suppst10.xlsx-Supplementary_Table_10-Supplementary_Table_10_HG-3_DEG_results
Genes (1406): CXCL9 NCS1 STAP1 NEGR1 ST6GAL1 CD226 IGSF1 SCART1 MAP9 GNA11 CPNE5 PTGR1 CGNL1 DCLK3 ADHFE1 SP8 GABRG1 UPB1 BNC2 CSF1R VSTM4 XAF1 LRRC4B NAP1L3 FIBCD1 IRAK3 HTR1D ZNF738 NLRP1 PLXNB3 PLSCR1 OR51B2 KCND2 MYADM ADGRV1 JADE3 PLSCR4 EPS8L2 CD163L1 GBP5 STAR PAQR7 LMO2 SEMA3B KEL TMCC2 MPZL2 TBX22 ZNF43 ZNF287 SLC6A20 TREML4 SULT1B1 NUAK1 COL14A1 SLC9A2 STAT4 TPO PLOD2 CD5 UBASH3A CARMIL3 PRR5L RNASE6 ZAP70 RETREG1 IL2RA KIF3C PEX11A NLRP3 NFATC1 ALPL SCARB2 RASGRF2 HEG1 A4GALT ARHGAP28 DBN1 SLCO2A1 MAGEB6 CYP2B6 IL27 STUM PIP5KL1 FBXL16 SDC3 COL4A5 KIAA1671 TRANK1 TP53AIP1 TNIP3 AQP9 CASR FN1 EDNRA SPARC KCNE4 TEKT4 MTUS2 ZBP1 TENM2 TBC1D16 FOXP2 PNCK AGAP1 C4B GRPR IL18RAP MPEG1 DLL4 OTOA ARHGAP23 MYO16 WASHC5 TRAT1 NKG7 KRT79 OTUD1 SLC24A3 CR1 SOX5 TBX15 SIRPD FGFR2 SLCO1A2 ATP9A LRP2 ZFY STRA6 MMRN2 NRIP1 SUSD1 SERPINA1 AXL VWDE CDH23 NBPF3 TSLP CMTM8 PITPNM2 FCRL3 CRB2 BEX1 FAM194C TRIM61 OSGIN1 PADI2 PDGFRL SLC14A1 SH2D5 IRAK1BP1 NMB VANGL1 SNCAIP IL1RN CCSER1 DPP6 CDHR1 PKP1 PAG1 SULF2 SHPK NUPR1 ASB2 RFLNB SMAD1 STEAP2 EMP2 CDK20 MOCS1 CDYL2 XKR5 SHISA8 IER5L SSH3 LHFPL3 HBG2 DLG4 GNG12 TMPRSS3 AKAP6 MEOX1 MEGF11 SCN4A ZNF302 TREML2 SLC12A7 CACNA1D GABRA5 GRIA4 TLR3 XKR4 LRTM1 CNOT6L CLRN3 SSX3 SLC5A11 PARVG THBS2 THSD7A PROCA1 NALF1 DNAJB5 CACNA1A RIMKLB C16orf54 BICC1 CBS SLC16A10 NALCN SSX1 PRSS51 SHISA3 LILRA4 BAHCC1 GALM KALRN PIK3CG SERPINA6 KCNH8 PIMREG GMPR CRTAP DLGAP2 ATP2B2 FRMD6 IVD ZNF140 ASB9 FGFRL1 EBF2 ROR1 PDGFRB CRIM1 IL7R GDA COLGALT2 RAB17 XKR3 MATN4 SOHLH1 GHRL ACTL8 SEZ6L2 KCP TMOD2 MPP2 ZNF10 ZNF772 PPP2R5A PLPPR1 SDC4 UNC5CL S100A11 TEX13B SLC26A1 ETV1 MUC1 CXCL10 CDK18 ZNF891 KRT78 HBEGF VAMP5 AMOTL1 LRIG3 GPR162 KIF5A SLCO1B3 ZNF525 FBN1 PPEF1 KCNQ2 H1-0 RNF208 SLC43A2 EYA2 NECTIN4 TUBB2A TNFSF15 PIK3R1 FGF13 ZNF154 RHPN1 NAP1L2 TRPV3 ZNF716 CSF2RB TTC7B FOXO1 ITIH5 SOCS3 PDCD1 OR51B5 TRERF1 SRMS B3GALT5 NANOS1 TMEM145 ARMCX1 GAD1 NCAN TNS3 PYHIN1 KISS1R ATP8B2 DAW1 SCAND3 SPINK13 UGGT2 TGM1 UGT2A3 UTS2B ARHGEF3 SYTL2 UTS2R SYN1 B3GALT9 GPM6B FMN2 MAB21L3 CACNA2D3 PCDH9 TMEM9 MTERF2 BCAS4 CEACAM19 COLEC12 ADARB1 MYCL SLC6A8 GBP1 ACKR1 MAPK10 DYRK3 PASD1 ZNF423 CDH12 DNAJA4 EVC2 AGMO BHLHE41 ZNF439 SYPL2 ITGB5 TMEM37 WDR72 HOXC6 ANKS4B STC1 RBFOX1 FXYD7 CATSPER3 NR1I2 CEP170B SEMA4A ZNF585B AMPH SHANK3 SLC35E4 SIGLEC15 ZFP69B KIAA1217 GABRG3 CASKIN1 NACC2 NIBAN2 SLIT3 PAX3 FOLH1 DYNC2H1 ANKRD50 GARNL3 LIN7A DHX32 FITM2 LLGL1 PLXDC1 SCML1 CDH17 COL4A4 TEK XCL2 ZNF256 ZNF284 ARHGEF11 PPFIA4 NMNAT2 CDH26 TFF2 GABRB3 JCAD GABRG2 BIRC7 SPTSSB TMPRSS4 APLN ITGA9 TIAM2 ADGRE2 ZFP41 TDRD12 H2BC17 MOXD1 ERVV-2 CALN1 GLIS3 LAMA1 EMILIN2 KLHL13 VCL ZNF311 PRKACB HMCN1 DCSTAMP CDON FYB2 TENT5C RAB42 ESRRB BAIAP2 PLAGL1 LSAMP LRRC26 MME KDR ICOS PPP1R3B SLAIN1 CAMK1G ZNF347 EYS KRTAP4-1 MYLK3 FRMD7 MAL COL4A6 TMEM255B SNPH RBP1 OR14I1 PBX1 TRIM55 CACNG8 TSPAN7 KRT32 PVR GPR173 USP9Y BDNF NEIL1 EVC EDIL3 FCRLB ALDH1A3 CDA CBY2 DLL1 DTX1 FLRT3 CREB3L1 SLC7A2 ADGRB3 OLFM2 FHAD1 CPLANE1 SVIL ZNF880 C20orf204 SLFN11 PSTPIP2 ACACB DGKH ARHGAP6 MINAR1 FYB1 CNR1 SYNJ2BP ITIH1 LARGE1 LIPC FAM234B OR10G2 CCDC102B ABCA13 NRXN1 LXN FNDC10 NAA11 GABRA3 KIRREL2 SORBS1 ADSS1 MID1 PKP2 CYP2U1 ZNF669 TACC2 PHLDA3 TMEM114 GALNT18 MEGF6 ROBO2 POU2F3 STPG1 MACROD2 HBE1 SELENOM LRG1 OTUB2 BCL11B RIMS2 CRACD GPD2 FOXN4 PTPRF MIOX KRT3 LRRCC1 NEO1 DDO APOD DSC3 MMP20 SSX7 TBX4 PLEKHA7 CARMIL1 C17orf113 BHLHE22 SAMD14 NIPAL1 AMOT PLXND1 CHD5 CAVIN3 SYTL3 AXDND1 RHOB UGT8 RIN3 ZNF205 PGPEP1L SNORC CDC42EP5 KCNMB2 SPOCK1 ZNF518B MAS1 CFTR KCNMB1 DDAH1 ADGRG2 SP5 SIT1 FCGR2A SLC27A2 GFPT2 AASS GADD45A EPHA4 GRIN2D ZNF320 ANTXR2 ZNF415 GBP6 AR TMEM200C TNC ODF2L ILDR2 PLEKHG1 CACNB4 CDC42EP2 CXCL12 NHERF2 MTNR1A ABCB9 NLRP4 ADAMTS9 PPP1R1C ZSCAN5A IVL FURIN MYO15B ADAM21 RIMKLA LCN10 NGFR MYO1D GRID1 KAZN POU3F1 IL1B NTNG1 PERP MYOCD COL24A1 TMEM51 CCR8 SSX2 ATAD3C MAGEE1 ZNF549 KLRD1 NRXN2 JAML ISLR CA9 SERPINB10 LACTB2 DOCK6 DIPK2A HOMER2 THEMIS SLC8A1 CNTNAP4 PLA2G4A CCL2 CTCFL SCNN1G VAT1 FABP4 ENTHD1 RADX ARG2 SLC26A9 GOLM1 ARSD FRMPD2 CGN DNAH17 ITGA5 TNFRSF10D LGALS3BP HS6ST3 NELL1 ZNF514 KCNK6 CCDC73 UBASH3B NLRC3 TECTA FES NHS SLC18B1 GEN1 EPB41L3 CTNND2 TNFAIP6 FXYD2 GNAQ IFI27 TIMP3 SLCO2B1 KCNJ5 GRHL3 MCAM CX3CL1 SLC9A9 FHIP1A PLEKHA5 BMP7 PCNX2 DYNC2I2 CNTLN RASSF9 MAGEA12 IFI44L TRPV1 RASA4 GPSM1 JUP TGFBR3L ADGRF4 ISYNA1 SMOC2 PLIN1 MAGEA3 PTPRS PLK2 TBL1Y CYP4V2 DUSP23 HPGD DDX60L WASF1 TTC34 USP18 TRPM4 CD52 TFPI CD109 REEP2 SOX13 EFNB2 PPP1R9A ZNF850 KANK1 ZNF605 F5 CCDC30 NELL2 TSPAN2 ARSL PTGFR NTRK3 ETV7 HACD1 DNASE1L3 ANKRD30BL GPR18 TTLL9 FRMPD1 CBFA2T3 CAND2 SOCS2 VWA1 NLRP13 SLAMF8 DPY19L2 C11orf87 CBLN2 TRIM10 KITLG SLC25A21 CKAP4 TNS1 CYB561 CPEB1 RHPN2 NPR1 WNT5B RPS4Y1 CRPPA KRTAP20-4 SMIM14 CIB2 SMOX LRRTM4 LTF PTCH1 PDE7A OSCAR THSD7B TMSB4Y KIFAP3 AARD TIPE2 CHST2 TMEM72 SPANXB1 GNG2 FANK1 FKBP10 MSRB3 PPDPF ST6GALNAC2 TENM3 ZFP92 WFS1 RASAL1 NKAIN3 GRIK4 TMEM132A TPM1 CFHR4 RPH3AL TFPI2 OPLAH HUNK ARHGAP8 SLC9A5 CNTNAP2 BTNL3 PDE6B GNLY ASPHD1 SLC24A4 GAS7 TBXAS1 MAGEC1 CLVS1 CD93 STARD4 TOR4A H3C3 DIP2C CDHR3 CCDC136 CERCAM KRTAP6-3 PIEZO2 SERINC5 FGFR1 KRTAP19-4 UCP3 ACBD7 ABCC2 CPA5 HRH2 L1CAM DHRS3 COL4A3 DGKI TENM4 TIE1 KRTAP19-5 LEMD1 ZNF570 KRTAP17-1 HAVCR2 HTR7 CLIC2 MAPK4 FAM135B PLCB2 ELFN1 CCDC112 ATP13A4 PRICKLE2 RNF183 LMTK1 MUC19 PHGDH PKDCC DUSP9 PKHD1 MYO5B GABBR1 ZNF503 ESPN MEIOC SOX18 KRT10 FBP2 SHISA9 SPATA31C2 ROR2 ARHGEF4 FAM114A1 IFT57 COL22A1 UTY GRM4 VANGL2 ELAVL2 AFAP1 COPZ2 LYG1 GULP1 CFAP46 MTUS1 ZNF254 ALDH1A2 ADGRD1 SAMD13 FOXP1 BEX5 SORL1 SLC66A3 RMDN2 ATR KCNN2 CA4 LTBP4 ZNF726 FBXO25 KHDRBS2 RAB3C FBN2 TNFRSF18 IFTAP RELL1 TYRO3 SEL1L3 NPAP1 SHTN1 CUX2 ZNF551 IRS1 PDZRN3 CDH1 NPR3 SAMD4A WNT6 F8 PDE3A VSIG10L SERINC2 ACHE PHEX JSRP1 IGFBP2 ACSM4 LAMA4 CORO2A KDM5D PTPRK CPA4 BAMBI KLHDC9 RPS6KL1 RGS13 CHST4 ACTN1 SLC1A3 AQP3 TSPAN15 ATAT1 RBM24 SYCP2 PLAU ZDHHC23 TPM2 KIT TSPAN18 TPTE FAT1 NCR2 NMUR2 ZNF730 QNG1 PAX9 DDX3Y SLC22A23 BCAS1 AVPR1A CDH11 SFRP1 DAB2IP LRRN2 TET1 RUNX1 EML1 ANKRD6 RNF125 LIPN MUC2 PHACTR1 TCEA3 ELAPOR2 SOHLH2 ATP8B3 AGBL1 CCL4L2 EIF1AY RNFT1 SERPINE2 ALDH7A1 CTNNA3 ASS1 ERICH3 GFI1B FHL5 RHOBTB3 CCR9 ADAMTS10 TNFRSF4 MAGEA1 CCDC33 SIGLEC10 ADGRG1 SELENON KIF6 MARCO NXPE3 PRAME MALRD1 PRSS8 CYRIA RDX DDR2 MDK CDC42BPA CRTAM PLS1 STPG3 MINAR2 TSPO EFNB1 LRP1 KRTAP19-1 CYB5R2 APBA2 KRTAP16-1 RAPGEF5 PSD3 ZNF426 GPRC5A TMEM54 ZNF878 ZNF750 CEACAM21 KRTAP29-1 TBX21 TMEM200A DNAH6 POTEH ZNF563 CD27 DUSP19 FAM110C XRN1 FAM156B KIF5C WNT10B ROS1 SPRR2D LRRC49 ETV3L PLXNA2 LZTS1 LTB MEGF9 KCNK12 DNAH11 ANXA3 GPC4 OAS3 CSAG3 TMEM17 ZNF253 DPT MAPRE3 MUCL1 PLPP3 AK4 UBA7 IFNA2 LPAR5 IQGAP2 IL23A KRT5 ZNF606 TNNI1 ZNF717 BNIP5 DSG1 RANBP3L DGKQ ULK2 HSPG2 JPH2 CCDC85A GAREM1 PTX3 PTPRU CCL22 PSAP EDDM13 SLC10A2 TMEM132B HES6 EPHB2 TNFSF12 HYAL4 ASRGL1 TTC22 GEM PGF ZNF234 LEF1 NCF1 TRIB2 CAMP FOSL2 SLC16A14 TREM1 NR5A1 KBTBD8 SLC46A1 MAGEC2 DENND2B ZNF85 CCDC148 CNGB3 DTNA TMC6 GABRB2 ADAMTS1 ADAM12 PLPP7 TFEC CLDN14 TMEM163 MRO TCEAL2 NRBP2 SIGLEC9 ACOXL PTPRE TRIM15 ITGA11 ZNF382 GPR160 HPSE LZTFL1 DNAI2 CSMD1 NLGN4Y TEX13D MAP7D3 NR2F1 MAGEA10 TGM4 IRX4 MAGEA4 GALNTL5 CD33 ANO1 NEXMIF ALS2CL PRKG2 RNF152 KREMEN1 PRR7 LAMC2 KCTD14 DOCK9 GPRC5C MSTN FBLN5 ZNF583 HHLA2 CEMIP2 CTNNAL1 TRIM29 KRT35 BCHE CCDC187 GPR65 ISX TRIM46 TGM2 DMTN SH2D1B STK39 CTSF ADCY9 SCN4B SCNN1D HR SERPINB2 SPNS3 C13orf46 ZFAND4 HTRA3 PTK6 PECAM1 CDKN1C ABCA2 GUCY1A2 ISL2 EDN2 GARIN1B PTGER4 DNAJC15 RGS20 CSPG4 HSD11B2 NPAS3 LTBP2 CELF4 RTL6 SSUH2 PALM NAPSA MOCOS CDH18 SASH1 FAM180A NPC1L1 SDC1 MGAT4C NRCAM CALHM6 PLEKHG3 AFAP1L2 ZC3HAV1 MCF2L QPRT TTC12 APH1B HTR2C THY1 ATP1A3 KRT18 AP3B2 LGALS2 ABCC12 RGS1 DDX53 MYO1F RBM20 OSBPL5 MITF DNAJC6 OR51B4 ASIC3 JPH4 VSIR CMBL MYOF SELL MORC4 SYN3 SEMA5B GAS2L1 CYP26B1 SPINT2 ASPA KRTAP20-2 SV2B HKDC1 ITGAL KCNJ11 TOM1L1 SH3RF3 TRIM2 IRX6 S100A4 SPRY4 ARHGAP22 RP1 WIF1 KIF13A RUSC2 COL9A3 LAD1 F2RL3 SLITRK5 ANKRD22 FRMD4B NEK3 SHB CCND1 FRMD5 KRTAP19-3 ETS2 JAKMIP3 RBPJL CELSR2 INTU CCL4 ANKFN1 OLFM3 NFATC4 GNA15 MT1E KCNK5 MEX3B CACNA1G SAMD5 ZFP3 CLCN1 ANKRD20A1 ATXN7L1 GYPE TNXB C5orf63 KCNMA1 ZNF492 PRR18 EEIG2 VASH1 IL32 RBPMS2 SCARA5 CD38 H2AJ SCAMP5 VWA5B1 KCNQ1 INSM1 ZACN CXCL16 UNC79 GLMP SYTL1 XKR7 ATOH8 CD4 TEX52 LAMA3 HBD WNT2B ZNF532 LNX1 ADORA1 PRRG4 ZNF831 EPB41L1 RASD1 CCR4 FAM133A SPOCK2 PRKD3 ABCG1 SIRPA PCDHGA11 ST6GALNAC3 PRKD1 IFT56 ROBO3 GALNT3 OPCML TEKT5 TMEM150B VN1R1 ABTB3 SLC13A3 UPP1 CLCNKA RENBP SH2D2A ANXA8L1 CDKN2C CCSAP ZNF697 MAGEA6 DRC9 SYT16 CD86 RALGPS2 GCNT1 TCEAL9 ARTN OVOL1 TFAP2A ZP2 EYA4 THBS4 OCA2 TBC1D8B SULT1C2 GJC1 HOXB2 CASP12 KLF7 COL4A2 SATB1 RASA4B LRRC43 TPST1 BDKRB2 CSAG1 ZNF486 PPARGC1A TSPAN9 CTTN FBXL7 SPR TMEM220 SRRM5 AKR1C1 SLC29A4 GAB3 CFAP47 PANX2 DAAM2 ZKSCAN7 BDKRB1 MYO1H CAPN2 PTGES VWF ITFG1 ITGAD PPP1R13L ZNF585A CAMSAP3 SMIM35 CIART DRC11 IFT172 IGLON5 TUBB4A ZNF112 PHF21B ZNF582 DDX60 HFE CLMN NXF3 GPC6 FAM110B SYT17 PRF1 MYOM1 TNFRSF19 CHST3 LAX1 CPM TTC6 CLN8 DPP4 LRRC55 VNN1 ERVV-1 BMERB1 FOXO3 ATP1A4 SGPP2 MNDA SIRPG
